Gene lists read by software from the paper's tables and supplementary files (Rummagene). Names were converted to human gene symbols, whatever the organism studied; row order is not kept.

Genes (5): TP53, FOS, NFKB1, BCL2L1, SRC
Column: fnut-12-1649161.nxml-Table_3-Compound

Genes (8): JUN, TP53, NFKB1, GAPDH, SRC, BCL2, BCL2L1, FOS
Column: Data_Sheet_1.pdf-0-Gene

Paper: PMC12510864
